Source: Rummagene, which extracts columns of genes from supplementary tables. Genes are given as human symbols even where the study used another organism, and not in the table's order.

Genes (6): AKT1 ALB CASP3 EGFR IGF1 SRC
Column: ao1c06565.nxml--target
Caption: biochemical reaction. The binding free energy calculated by MM-GBSA supports the molecular docking results (**Table 2**)  MM/GBSA of the Best Candidate Compounds and Protein Targets for Each TargetAKT1ALBCASP3IGF1SRCEGFR

Paper: PMC8867547
